Paper: PMC4053101 (part 2 of 2)
Source: Rummagene, which extracts columns of genes from supplementary tables. Genes are given as human symbols even where the study used another organism, and not in the table's order.

Column: bcr3317-S3.XLSX-Table_S12A_B-Unnamed_3
Genes (1087): A2M AAK1 ABCA1 ABCA2 ABCA5 ABCA8 ABCD4 ABHD6 ACACB ACKR1 ACKR3 ACP5 ACSL4 ACTA2 ACTN1 ACYP1 ADAM12 ADAM19 ADAM22 ADAMTS2 ADAMTS3 ADAMTS5 ADAP2 ADARB1 ADCY7 ADD3 ADGRA2 ADGRE2 ADGRF5 ADGRL3 ADGRL4 ADH1B ADIPOQ ADRA2A AEBP1 AHNAK2 AHR AIF1 AJAP1 AKAP10 AKAP12 AKR1B1 ALDH1A2 ALOX5 AMIGO2 AMOTL2 AMPD3 AMPH AMT ANGPT2 ANGPTL2 ANK2 ANKH ANKRD28 ANO3 ANPEP ANXA1 AOC3 AOPEP AP5Z1 APLNR APOBEC3C APOLD1 APOM ARAP3 ARHGAP25 ARHGAP45 ARHGAP6 ARHGEF1 ARHGEF10 ARHGEF3 ARHGEF4 ARL4C ARPC2 ARSJ ASPN ATF4 ATG14 ATG2B ATOSB ATP10D ATP11B ATP1B3 ATP5F1E ATP6AP2 ATP8B1 ATP8B2 ATXN1 AZI2 BAALC BACE1 BAIAP3 BASP1 BBIP1 BBS10 BBS4 BBS9 BCAR3 BCL11B BDH2 BDKRB2 BGN BICD2 BMERB1 BMP1 BMP2 BMP2K BNC2 BNIP3L BRD8 BTBD1 BTN2A1 C10orf88 C14orf132 C1R C1S C1orf54 C5AR1 C5orf15 C7 CACNB1 CALHM2 CAMK1 CAMLG CAPN3 CAPRIN2 CARD10 CARD8 CAV1 CAV2 CAVIN1 CAVIN3 CBLB CBX7 CCDC69 CCDC88A CCDC90B CCDC93 CCHCR1 CCL5 CCN1 CCN2 CCN5 CCND2 CCNL1 CD160 CD163 CD1C CD1D CD200 CD209 CD248 CD302 CD36 CD44 CD47 CD6 CD83 CD93 CDC42EP3 CDH11 CDH2 CDK14 CDKN1A CEBPD CELF2 CEMIP2 CEP112 CFD CFH CGRRF1 CHCHD7 CHD9 CHKB CHMP7 CHN1 CHRDL1 CHRNB2 CHSY1 CIITA CILP CLDN5 CLEC10A CLEC11A CLEC2B CLEC4A CLIC2 CLIP2 CLK4 CLTCL1 CMKLR2 CMTM6 CNIH3 CNN1 CNTNAP1 COL10A1 COL11A1 COL14A1 COL15A1 COL16A1 COL18A1 COL1A1 COL1A2 COL2A1 COL3A1 COL4A1 COL4A2 COL4A3 COL5A1 COL5A2 COL6A1 COL6A2 COL6A3 COL7A1 COL8A2 COLEC11 COLEC12 COMP COPZ2 COQ10B CORIN CORO2B COX17 COX7A1 CPA3 CPVL CRISPLD2 CRTAP CSGALNACT2 CSPG4 CSRP2 CST3 CST7 CTSB CTSG CTSK CTSL CXCL12 CXCL14 CYFIP2 CYP3A4 CYTH4 CYTL1 DAAM2 DAB2 DACT1 DBT DCHS1 DCN DCUN1D4 DDB2 DDHD2 DDX17 DDX3X DENND3 DGKA DIO2 DIP2A DKK2 DKK3 DLC1 DLGAP4 DLX2 DMTF1 DMXL2 DNM1 DNM3 DOCK10 DOCK2 DOCK4 DOCK6 DOK1 DOK2 DPEP2 DPP4 DPT DPY19L1 DPYD DPYSL2 DPYSL3 DSE DTWD1 DUSP1 DUSP7 DZIP1 ECM1 ECM2 EDNRA EFEMP1 EFEMP2 EGR1 EHD2 EHD3 EIF1 EIF1B EIF3L EIF4G3 ELK3 ELOVL4 EMILIN1 EMP3 EMX2 ENG ENO2 ENPP2 ENTPD1 ENTPD4 EOGT EPHA2 EPHA3 ERG ETS2 ETV1 EVC EVI2A F13A1 F2R F5 FAAP100 FABP4 FAM114A2 FAN1 FAP FASTKD1 FAT4 FBLN2 FBN1 FBXL7 FCER1A FCF1 FCGR2A FCGR2B FERMT2 FEZ1 FGF1 FGR FHL1 FHL2 FILIP1L FKBP10 FKBP1B FKBP9 FLCN FLNC FLRT2 FLT1 FLT3LG FMNL1 FMO1 FMOD FN1 FOLR2 FOS FOXF2 FOXL2 FOXN3 FOXO1 FOXP1 FRMD4B FST FSTL1 FTL FXYD1 FYB1 FYN FZD10 FZD2 G0S2 GABARAPL1 GADD45B GALC GALNT10 GALNT12 GAS1 GAS6 GAS7 GBE1 GDF11 GEM GFPT2 GJA1 GLB1L GLI3 GLIPR1 GLS GLT8D1 GLT8D2 GMFG GNB5 GNG10 GNG11 GNGT1 GNPTAB GNS GPC1 GPR183 GPR4 GPR87 GPRASP1 GREB1L GREM1 GRIA3 GRK5 GSAP GSDME GSN GSTO1 GTF3A GTPBP8 HABP4 HACD1 HAUS2 HAUS7 HCFC1R1 HDAC9 HEG1 HEMK1 HEPH HEXA HEXB HEY1 HGF HHEX HIC2 HIF1A HIVEP2 HLA-DPA1 HLA-DQB2 HLX HMHB1 HNRNPH1 HOXA1 HOXA11 HOXA5 HOXA9 HOXC6 HOXD4 HP HRH1 HS3ST1 HS3ST3A1 HSD17B11 HSPA12A HSPG2 HTR2B HTRA1 ID3 IER3 IFFO1 IFNAR2 IGF1 IGF2BP2 IGFBP3 IGFBP4 IGFBP5 IGFBP6 IGFBP7 IK IL10RA IL11RA IL1R1 IL1RAP IL21R IL4R IL6 IL7R IMPA1 INHBA INPP1 INPP5F IRS1 ITGA4 ITGA5 ITGAE ITGAV ITGB1BP1 ITGB5 ITGBL1 ITIH5 ITSN2 JAG1 JAM2 JAM3 JCAD JHY KANK2 KAT2B KATNBL1 KBTBD2 KCNAB2 KCND2 KCNE4 KCNJ2 KCTD12 KCTD7 KDSR KIAA0930 KIF26B KIRREL1 KLF10 KLF2 KLHL2 KLHL22 KLHL24 KLHL3 KMT5A KRT14 KRT17 KRT20 LAMA2 LAMA3 LAMA4 LAMB1 LAMB2 LAMC1 LAMP5 LARP6 LARS2 LDB2 LEF1 LEPR LGALS1 LGALS2 LHFPL6 LIF LILRB2 LIMS1 LMBR1L LMCD1 LMOD1 LNX1 LOX LOXL1 LOXL2 LPAR1 LPAR6 LPCAT4 LRP1 LRP4 LRRC15 LRRC17 LRRC32 LRRC37A2 LRRFIP1 LSP1 LST1 LTB LTBP2 LTBP4 LUC7L3 LUM LUZP1 LXN LY96 LYL1 LYZ LZTR1 LZTS1 MACF1 MADD MAF MAFB MAGEH1 MAL MALL MALT1 MAN1A1 MAP1A MAP3K4 MAP3K7CL MAP4K5 MARCHF1 MBNL1 MCAM MCF2 MCFD2 MCTP1 MDFIC ME3 MECOM MED13 MED13L MEF2A MEF2C MEOX2 MEST MEX3C MFAP4 MFAP5 MFNG MFSD1 MICAL1 MICAL2 MICU1 MID1 MITF MKRN2 MLLT11 MMD MME MMP13 MMP14 MMP16 MMP19 MMP2 MMP3 MMP9 MN1 MNDA MOCS1 MORF4L1 MOXD1 MPP2 MPRIP MRC2 MS4A6A MSANTD2 MSR1 MSX1 MTHFS MTMR6 MTMR9 MUC13 MXRA5 MXRA7 MXRA8 MYH11 MYL6 MYLK MYO1F MYO5A MYOF N4BP2L1 N4BP2L2 NAB1 NABP1 NAIP NAP1L3 NAV3 NBEA NBL1 NCAM1 NCBP3 NCKAP1L NCOR2 NDN NDUFB1 NECTIN3 NEDD9 NEFL NEK1 NEK9 NELL2 NFAT5 NFATC4 NID1 NID2 NINJ2 NISCH NKX3-2 NLGN4X NNMT NOP53 NOVA1 NOX4 NPC1 NPC2 NPM1 NPTX2 NR3C1 NSG1 NT5E NTF3 NUAK1 NUDT11 OLFML1 OLFML2A OLFML2B OMD OSBPL3 OSBPL8 OSTM1 P2RY14 P3H1 P3H4 PALLD PAOX PAPPA PCDH12 PCDH17 PCDH7 PCDH9 PCM1 PCNX2 PCOLCE PCSK5 PDE4A PDE4C PDGFB PDGFC PDGFRA PDGFRB PDGFRL PDLIM2 PDLIM4 PDLIM7 PDPN PDSS2 PDZRN3 PECAM1 PELI2 PELO PFDN4 PGAP1 PGF PGPEP1 PHF1 PHLDB1 PHTF2 PI4K2A PICALM PIEZO2 PIK3C3 PIK3CD PIKFYVE PIM1 PKD1 PKD2 PKIG PLA2G2A PLAT PLAU PLCL2 PLEKHM2 PLEKHO1 PLOD2 PLPPR4 PLS3 PLSCR4 PLTP PLXDC1 PLXNA1 PLXNC1 PLXND1 PMM1 PMP22 PMS1 PNISR PNMA1 PNMA2 PNMA8A POGLUT1 POGLUT2 POLR1B POMP POSTN POU2F2 PPM1F PPP1R12A PPP2R3C PPP3CB PPP3CC PRCP PRKAR1A PRKCB PRKD1 PRNP PROCR PROS1 PRR11 PRR16 PRR5L PRSS23 PSMC6 PSTPIP1 PTAFR PTEN PTGER3 PTGER4 PTGIS PTHLH PTN PTPN13 PTPRB PTPRD PTPRE PTPRG PTPRM PTPRZ1 PURA PXDN PYGL QPCT QTMAN R3HCC1 RAB31 RAI14 RAI2 RAMP1 RAPGEF2 RARB RARRES2 RASL11B RASL12 RASSF4 RBM5 RBM6 RBP4 RBPJ RCAN2 RCBTB2 RCN1 RCN3 RECK RECQL RFTN1 RGCC RGS12 RGS16 RGS17 RGS2 RGS4 RHOBTB1 RHOQ RIN2 RIN3 RNASE6 RND3 RNF144A RNPEPL1 ROBO1 ROCK1 ROR2 RPGR RPL14 RPL21 RPL34 RPL5 RPLP1 RPS20 RPS24 RPS27L RPS29 RPS6KA3 RPSA RSRP1 RTN1 RUBCNL RUNX1 RUNX1T1 RUNX3 RWDD1 S100A4 S100A6 SACM1L SACS SALL1 SAMD4A SAT1 SCARF1 SCFD1 SCG2 SCG5 SCHIP1 SCML1 SDC2 SDCBP SEC22A SEC23A SELE SELPLG SEMA3B SEMA3G SEMA5A SEPTIN11 SEPTIN7 SERPINB1 SERPINB9 SERPINF1 SERPING1 SETBP1 SFMBT1 SFN SFRP4 SFXN3 SGCB SGCD SGK1 SH2D1A SH3BP2 SH3GL3 SHOX2 SKAP2 SLA SLAMF8 SLC16A5 SLC17A9 SLC1A3 SLC20A1 SLC22A17 SLC22A3 SLC35A5 SLC35E1 SLC35G2 SLC36A1 SLC38A6 SLC39A14 SLC46A3 SLC4A7 SLC7A11 SLIT2 SLIT3 SMAD6 SMAD7 SMARCA1 SMARCA5 SNAI2 SNCA SNCAIP SNED1 SNRK SNTB2 SNW1 SNX2 SNX24 SNX6 SOBP SON SORBS1 SORBS3 SPARC SPARCL1 SPECC1L SPOCK1 SPOCK2 SPON1 SPON2 SPRY2 SPSB1 SPTAN1 SRPX SRPX2 SRRD SSH1 SSR1 ST3GAL2 ST3GAL6 STAB1 STEAP1 STK17A STK17B STN1 STOM STX2 STX8 SUGCT SULF1 SUPT3H SUSD6 SV2A SYDE1 SYNDIG1 SYNE1 SYNE3 TACC1 TASL TASOR TBC1D2B TCF12 TCF4 TCF7 TCIRG1 TDRD3 TEK TENM4 TERF2IP TFB1M TFE3 TFPI TGFB1I1 TGFBI TGFBR2 TGM2 THBD THBS2 THBS4 THG1L THSD7A THY1 TIMM9 TIMP1 TIMP2 TIMP3 TK2 TM6SF1 TMED7 TMEM100 TMEM204 TMEM43 TMEM47 TNFAIP6 TNFRSF14 TNFRSF1B TNFSF4 TNS1 TNS3 TP53I3 TP63 TPM2 TPP1 TPST1 TPST2 TPT1 TRADD TRAF1 TRAF3IP3 TRANK1 TRIM13 TRIOBP TRO TRPC1 TRPV2 TSPAN4 TSPAN7 TSR1 TTC23 TTC28 TUBB2B TUSC3 TXNDC15 UBE2V2 UPP1 UQCRB UROD USP4 USP48 UST VCAM1 VCAN VEGFC VGLL3 VIM VOPP1 VPREB3 VPS13C VPS9D1 VSIG4 VSTM4 VWF WAS WDR7 WFDC1 WIF1 WIPF1 WLS WNT2 WSB1 WWP2 XPA XYLT1 ZAP70 ZBED5 ZBTB20 ZC3H7B ZCCHC10 ZCCHC24 ZDHHC17 ZEB1 ZEB2 ZFHX4 ZFPM2 ZFYVE16 ZKSCAN7 ZMYM2 ZNF160 ZNF211 ZNF23 ZNF266 ZNF267 ZNF302 ZNF365 ZNF385D ZNF423 ZNF45 ZNF580 ZNF688 ZZEF1

Column: bcr3317-S3.XLSX-Table_S12A_B-Unnamed_10
Genes (478): AATF ABHD11 ABI1 ABLIM1 ABT1 ACOT8 ADAM15 ADIPOR1 ADSS2 AGAP1 AHCY AIDA AIFM1 AK2 AKAP8L AKIRIN1 AKT1 ALDH18A1 ALDH3B2 ALG6 ANK3 ANKRD17 AP1AR AP1M2 AP1S1 AP4M1 APEX1 ARAF ARF1 ARF3 ARHGAP32 ARHGEF5 ARPC1A ARPC5L ASF1B ATG101 ATP13A2 ATP6AP1 ATP6V0B ATP6V0C ATP6V0D1 AZGP1 B3GNT2 B4GALT3 BANF1 BCAP31 BCKDHB BDH1 BIK BLTP2 BSCL2 BSG BTBD2 BUD23 C1QBP C1orf56 C8orf33 CAD CAMKMT CANX CAPN1 CAPNS1 CBX4 CCDC22 CCT3 CCT7 CD9 CDC34 CDC42EP4 CDC6 CDCA8 CDH1 CDK5 CDK7 CDK9 CENPB CERS2 CETN2 CHD1L CHKA CKS1B CLDN3 CLDN4 CLDN7 CLN3 CLPP CNNM3 CNOT8 COA7 COBL COG2 COPA COPE COPS7B CRIP2 CSNK2A1 CUL1 CUL4A CYB561 CYP2J2 DCTD DCTN1 DCTPP1 DDA1 DDB1 DDC DDOST DDX23 DEDD DHCR24 DHCR7 DHTKD1 DIABLO DLAT DLG3 DNAAF5 DNAJA3 DNAJB1 DNAJC11 DNPH1 DPAGT1 EBP EFHD1 EFNA4 EHF EHMT2 EIF2AK1 EIF2S3 EIF4E ELAVL1 ELF3 ELK1 ELOVL1 ENSA EOLA2 EPB41L1 EPCAM EPN3 ERBB2 ERBB3 ERCC6L ERGIC3 ERI3 ERP29 ESRP1 F11R FADS2 FAM20B FAM89B FASN FH FKBP4 FKBP8 FLAD1 FLOT2 FPGS FRAT2 FUT3 FUT6 GANAB GDE1 GET3 GGT1 GID8 GLYR1 GNB2 GOLPH3L GPI GPRC5B GPS1 GRB7 GRINA GRSF1 GTF2F1 GUK1 H2AX HACD3 HDGF HDHD3 HK2 HMG20B HMGA1 HMOX2 HNRNPAB HNRNPF HNRNPU HS1BP3 HSP90AB1 HSPA14 HSPA9 HYOU1 IARS2 IDH2 IDH3B IDH3G IFRD2 IFT122 IKZF5 ILF2 IMP3 INO80B INTS12 IQCE IQCK IRX5 ISOC1 ITPR3 JADE3 JARID2 JTB JUP KAT5 KCTD5 KDM5B KIAA0319L KIF1B KRT19 KRT8 LAD1 LAMTOR2 LDAF1 LIG3 LLGL2 LPCAT3 LRIF1 LRPPRC LRRC41 LY6E MAP7 MAPKAPK2 MAPRE1 MARCKSL1 MAVS MCCC1 MCCC2 MCM10 MCM7 MEN1 METTL16 MEX3D MGAT4B MIIP MINDY1 MLF2 MLST8 MPC2 MPZL1 MRPL24 MRPL49 MRPS12 MRPS2 MRPS34 MRPS35 MRPS7 MSH2 MTA1 MTPAP MYCBP NAPA NARS2 NBAS NCAPD3 NDUFS2 NELFCD NFYC NHERF1 NHP2 NR1H2 NRBP1 NRXN1 NSDHL NSFL1C NUDC NUP205 NVL OAZ3 P2RX4 PABPC4 PABPN1 PAFAH1B3 PAICS PAK4 PARD3 PARP1 PAXIP1 PBX1 PCBD1 PCBP1 PCBP2 PCCB PCYOX1 PDAP1 PDCD6 PDSS1 PDXDC1 PDZK1IP1 PEX1 PEX11B PEX19 PFDN2 PGD PGRMC1 PHKA1 PIGC PIK3R3 PKP3 PLEKHA6 PLPP2 PMPCA POGK POLE3 POLR2E POLR2G POLR2J POLR2J2 POLR3E POLR3K POR PPIE PPIH PPM1G PPP1CA PPP2R1A PPP2R2D PPP2R5A PPP4C PQBP1 PRCC PRDX1 PRDX3 PRMT1 PRMT5 PRODH PRPF18 PRPF19 PRRC2A PRSS8 PSENEN PSMD10 PSMD3 PSME3 PSME4 PTBP1 PTER PTGES2 PTPRF RAB25 RAB27B RAB8A RAD23B RALY RBBP4 RBBP5 RBM47 RBMX RELA RETSAT RFC2 RHOC RMND5A RMND5B RNASET2 RNF103 RNF24 RNPEP RPP25 RPS2 RSL1D1 RTL8A RUSC1 RUVBL1 SCAMP3 SDC1 SDHC SEC23B SEC23IP SELENBP1 SENP3 SEPHS1 SETDB1 SF1 SH3GLB2 SHANK2 SIGMAR1 SINHCAF SLC19A2 SLC25A1 SLC25A10 SLC25A3 SLC29A2 SLC37A1 SLC38A1 SLC39A1 SLC3A2 SLC50A1 SLC5A6 SLC9D1 SNRNP25 SNRNP40 SNRPB SNRPF SPINT1 SRCAP SRPRA SRSF9 SSR2 SSR3 SSR4 ST14 STIP1 STT3A STX3 SUPT16H SYNGR2 TAGLN2 TARS2 TBL1XR1 TECR TESMIN THEM6 TIMM13 TIMM17B TIMM23 TJP2 TJP3 TLE5 TM9SF4 TMEM134 TMEM147 TMEM164 TMEM186 TMEM33 TMEM63A TMEM97 TOLLIP TOP1 TP53BP2 TP53I11 TPX2 TRRAP TTC39A TTC9 TTLL4 TUBG1 TUFM TULP3 TXLNA UBA6 UBAP2L UBE2H UBE2M UBE2N UBE2Q1 UBE2S UFC1 UPF1 URI1 USP21 USP39 USP7 VAMP8 VCP VDAC1 VPS72 WAC WDR45B WDR74 WDR77 WDR83OS WEE1 WIPI2 ZFPL1 ZFYVE21 ZMPSTE24 ZNF207 ZNF3 ZNF91 ZNF93
